Paper: PMC12326653
Source: Rummagene, which extracts columns of genes from supplementary tables. Genes are given as human symbols even where the study used another organism, and not in the table's order.

Column: 13578_2025_Article_1454.nxml-Table_3-Unnamed_4
Genes (5): ABO, FTO, GATA4, SMIM29, SPATA31H1

Column: 13578_2025_1454_MOESM6_ESM.xlsx-Table_S1-Unnamed_3
Genes (14): ACVR1, ARAP2, CACNA1E, CORO2B, DLG2, DTHD1, FTO, GPR139, KRT31, MATN4, NR5A2, OSTM1, PIP4K2A, PXDN
